Paper: PMC11561468
Gene lists read by software from the paper's tables and supplementary files (Rummagene). Names were converted to human gene symbols, whatever the organism studied; row order is not kept.

Column: JCB_202403178_TableS2.xlsx-apoptosis-https_www_genome_jp_pathway_hsa04210
Genes (129): ACTB, ACTG1, AIFM1, AKT1, AKT2, AKT3, APAF1, ATF4, ATM, BAD, BAK1, BAX, BBC3, BCL2, BCL2A1, BCL2L1, BID, BIRC2, BIRC3, CAPN1, CAPN2, CASP10, CASP12, CASP2, CASP3, CASP6, CASP7, CASP8, CASP9, CFLAR, CHUK, CTSB, CTSC, CTSD, CTSF, CTSH, CTSK, CTSL, CTSO, CTSS, CTSV, CTSW, CTSZ, CYCS, DAB2IP, DAXX, DDIT3, DFFA, DFFB, DIABLO, EIF2AK3, EIF2S1, ENDOG, FADD, FAS, FASLG, FOS, GADD45A, GADD45B, GADD45G, GZMB, HRAS, HRK, HTRA2, IKBKB, IKBKG, IL3, IL3RA, ITPR1, ITPR2, ITPR3, JUN, KRAS, LMNA, LMNB1, LMNB2, MAP2K1, MAP3K14, MAP3K5, MAPK10, MAPK3, MAPK8, MAPK9, MCL1, NFKB1, NFKBIA, NGF, NRAS, NTRK1, PARP1, PARP2, PARP3, PARP4, PDPK1, PIDD1, PIK3CA, PIK3CB, PIK3CD, PIK3R1, PIK3R2, PIK3R3, PRF1, PTPN13, RAF1, RELA, RIPK1, SEPTIN4, SPTA1, SPTAN1, TNF, TNFRSF10A, TNFRSF10B, TNFRSF1A, TNFSF10, TP53, TP53AIP1, TRADD, TRAF1, TRAF2, TUBA1A, TUBA1B, TUBA1C, TUBA3C, TUBA3D, TUBA3E, TUBA4A, TUBA8, TUBAL3, XIAP

Column: JCB_202403178_TableS2.xlsx-ferroptosis-https_www_genome_jp_pathway_hsa04216
Genes (40): ACSL1, ACSL3, ACSL4, ACSL5, ACSL6, ALOX15, ATG5, ATG7, CYBB, FTH1, FTL, FTMT, GCLC, GCLM, GPX4, GSS, HMOX1, LPCAT3, MAP1LC3A, MAP1LC3B, MAP1LC3B2, MAP1LC3C, NCOA4, PCBP1, PCBP2, PRNP, SAT1, SAT2, SLC11A2, SLC39A14, SLC39A8, SLC3A2, SLC40A1, SLC7A11, STEAP3, TF, TFRC, TP53, VDAC2, VDAC3
